Gene lists read by software from the paper's tables and supplementary files (Rummagene). Names were converted to human gene symbols, whatever the organism studied; row order is not kept.

Genes (474): A4GALT, A4GNT, ABCD4, ABHD15, ABI2, ACAP3, ACP1, ACP5, ACSM3, ACTA2, ACTB, ACTR1A, ACVR2A, ADAM15, ADAMTS18, ADCY7, ADGRA3, AIM2, AK2, AKAP3, AKT1S1, AKT2, ALDH6A1, ALDOA, ALMS1, ALS2CL, AMOT, AMPD3, ANXA10, ANXA2, ANXA3, AP1B1, AP2S1, AP3D1, AP3S1, APIP, APOLD1, ARFRP1, ARHGAP30, ARHGEF40, ARHGEF9, ARL10, ARL6IP1, ARMCX5, ARPC5, ART3, AS3MT, ASH1L, ATG14, ATM, ATP13A5, ATP2B4, ATP7B, ATP9A, ATRAID, BACH2, BAMBI, BANP, BARD1, BARX1, BAZ2B, BBOF1, BBS9, BCL2L1, BCL2L13, BEND7, BEST2, BEX1, BEX2, BIK, BIRC6, BLVRA, BMX, BNC1, BNIP3, BOC, BRD1, BSND, C16orf46, C19orf33, C1QB, C2, C6orf132, C6orf141, CA8, CACHD1, CANT1, CAPN6, CARD11, CARM1, CASP7, CAVIN3, CBLC, CBR3, CBX1, CC2D1A, CCBE1, CCDC107, CCDC124, CCDC54, CCDC80, CCNB1IP1, CCNT2, CCP110, CCRL2, CCT6B, CD177, CD276, CD58, CD74, CD86, CDC37, CDCA3, CDCA7L, CDCP1, CDK18, CDK5RAP3, CDK8, CDKN1B, CEACAM3, CELA3B, CELSR1, CEP19, CEP70, CFAP36, CFHR2, CFL2, CHRNA6, CHST10, CHST2, CIMAP1C, CLASP1, CLDN11, CLMN, CMAS, CMC4, CNIH3, CNN2, CNPY2, CORO1C, COX7A2L, CPE, CPNE9, CPQ, CPXM2, CRADD, CREB3L4, CRLS1, CRMP1, CSTPP1, CTHRC1, CTNNBL1, CTSD, CUX2, CXCL10, CXCL11, CXCR6, CYB561D2, CYLC2, CYP4X1, CYS1, CYTH4, DDA1, DDR2, DDX25, DENND1A, DENND4A, DFFA, DHRS4, DHTKD1, DIAPH1, DLGAP4, DLK2, DMC1, DMTN, DNAI7, DNAJC10, DNAJC18, DNAJC3, DNAJC7, DNMT3A, DOC2B, DOCK3, DPY30, DSC3, DSG3, DTX4, DUS3L, DUSP14, DUSP28, DUSP7, EDAR, EDN3, EFCAB11, EFHC1, EFHC2, EFHD1, EFTUD2, EIF3L, ELK4, ELOF1, EMC3, EMID1, EMP2, ENDOG, EPAS1, ERRFI1, ESF1, ETV1, ETV4, ETV5, EXOC3L1, EXTL2, FAM13B, FAM161A, FAM171A1, FAM181B, FAM199X, FAM217B, FANCF, FANCL, FASLG, FAXDC2, FBLN1, FBXO6, FGF19, FGF3, FGF4, FHIP1A, FICD, FIP1L1, FKBP7, FLNB, FLT3LG, FOXH1, FOXO3, FRAS1, FRMD4A, FRZB, FSTL1, FTSJ1, FXR1, FZD1, GABRG2, GAS2, GCAT, GEM, GFRA3, GIGYF1, GIPC1, GLIPR1, GLRX5, GNAI1, GNAI2, GNAS, GPATCH8, GPC4, GPR153, GPRC5B, GPRIN1, GTF2E1, GUK1, GYG2, GYS1, GZF1, GZMM, HAGHL, HCN2, HDHD2, HEPH, HES4, HIRIP3, HJURP, HK1, HNRNPH3, HP1BP3, HSD3B7, HSDL1, HSPA1L, HSPA4L, HTR2A, IBA57, ICOS, IFITM1, IFITM3, IFNLR1, IFT22, IGBP1, IL17RD, IL18, IL1A, IL4R, ILKAP, INMT, INPP4B, INTS2, IRF2BPL, IRF6, ISCA2, ITGA9, JAM3, JUNB, KANSL3, KEAP1, KIF18B, KLF13, KRAS, KRT5, KRT6B, L3HYPDH, LAD1, LAMC2, LAT2, LCLAT1, LCN1, LCN10, LHFPL1, LILRA6, LILRB1, LMAN2L, LMF2, LRFN4, LRP4, LRRC37A2, LRRC55, LRRN1, MAF, MAN2A1, MAN2B2, MAP2K1, MAP2K6, MAPK11, MAS1, MDH1B, MED13, MED7, MEGF11, METRNL, MGAT1, MIMS2, MINK1, MKNK1, MKS1, MORC3, MORC4, MPHOSPH10, MRFAP1, MRPL10, MRPL51, MS4A6E, MSLN, MTA3, MTNAP1, MTUS1, MUC1, MVP, N4BP2, NBPF1, NCF2, NCK2, NCOA6, NDN, NDRG1, NECTIN4, NEO1, NHERF1, NIFK, NINL, NIPA1, NKAP, NOL6, NR1H2, NT5C1B, NTSR1, NUP54, ODF1, OPRK1, OR1F1, P2RY13, PAIP2B, PAK6, PARP3, PARVB, PASK, PATZ1, PDE6D, PDIA6, PERP, PEX11B, PGRMC1, PHC1, PHF13, PHF21A, PLCB4, PLCD3, PLEC, PMPCB, PNN, POLR3G, PPP1R18, PPP2R5D, PRB3, PRICKLE3, PRKCD, PRSS36, PTK6, PTP4A1, PUS3, PXDN, R3HDM4, RAB11FIP3, RAB8B, RAD23A, RALGDS, RASSF8, RBP7, RFC1, RNASEH1, RNF19B, RPL19, RPL9, RPS4X, RSPH1, RTN2, RUNX1T1, RUSC1, SAXO2, SAXO6, SCFD2, SDC2, SETMAR, SF3B6, SGCE, SGTA, SH3RF3, SIRPB1, SLC22A17, SLC25A51, SLC60A2, SLC7A3, SMAD3, SMIM20, SOCS2, SOCS5, SORBS1, SPATA17, SPATA2, SPATA7, SPECC1, SPMIP4, SPRY4, SSH2, ST3GAL6, STK17A, STMN1, SUCO, SUMF1, SUMF2, SYNGR2, TADA2B, TAS2R39, TBC1D20, TCEAL2, TCEAL4, TCEAL9, TENM4, THNSL1, TMCC3, TMEM201, TMT1A, VSIR, WDCP, ZFTA, ZNF449
Column: 41598_2024_82668_MOESM1_ESM.docx-0-X1

Genes (503): ALKAL2, ANXA2, ASPSCR1, BAG1, BAIAP2, BAMBI, BARD1, BCL9, BEX3, BIK, BRD1, C2orf68, CA12, CA8, CAPN6, CARD11, CAST, CAVIN1, CAVIN3, CCP110, CD58, CD8B, CDK18, CEBPB, CEP126, CFHR2, CIMAP1C, CLHC1, CLMN, CLTB, CNPY2, COA5, COLEC11, COQ5, COXFA4, CRLS1, CUX2, CXCL10, DAB2IP, DDR2, DEFB127, DNAJC18, DSG3, DTX4, DUSP2, EDN3, EFHD1, EFNB3, EFTUD2, EHD1, EHD2, EIF4G3, ELOF1, EMID1, ENTPD3, EPAS1, EPB41L4A, EPC2, EPM2AIP1, EPYC, ETV4, ETV5, EXTL2, F3, FAM13B, FAM181B, FAM228B, FAM229B, FANCL, FAU, FAXDC2, FBLN1, FGD4, FGF11, FGF19, FGF4, FGR, FLNA, FLT3LG, FLYWCH1, FOXH1, FRZB, FST, FSTL3, FZD4, GABARAPL1, GAS2, GAS7, GCAT, GGT7, GIPC1, GLRX3, GMIP, GNAI1, GNAS, GPC4, GPR12, GPR137, GPR65, GPT, GPX7, GSN, GSTO1, GTF3C3, GXYLT2, GYG2, GZMA, HAPLN3, HAVCR2, HDHD2, HES4, HLTF, HNRNPD, HOXB3, HSD17B1, IBA57, IFITM1, IFITM3, IFNLR1, IFT52, IGFL1, IGFL2, IGSF8, IL1A, INPP4B, INSR, INTS2, IQCK, JAM2, JOSD2, JUP, KAT8, KCNK6, KCNK7, KEAP1, KIF18B, KLHDC1, KLRD1, KRT5, KRT6A, KYAT1, LACTB, LAMA3, LAMB3, LARP1, LAT2, LCN15, LDOC1, LETMD1, LHFPL1, LILRA6, LMAN2L, LMF2, LRP4, LRP6, LRRC55, LRRC72, LRRC8A, LRRN1, LSG1, LSMEM2, LUC7L, LY6D, LYPD3, LYRM9, MAFG, MAGEE1, MAP2K6, MAPKAPK2, MCRS1, MEST, METTL3, MFAP4, MKS1, MOB1B, MOB3A, MOV10, MPDZ, MPEG1, MPI, MRFAP1, MRGPRX3, MRPL10, MRPS35, MSLN, MTERF4, MTPAP, MTUS1, MVP, MYB, MYCN, MYEF2, MYO9B, NAT10, NCK2, NCLN, NCOA6, NCR1, NDN, NDRG1, NDUFB6, NDUFS7, NECTIN4, NEXN, NHERF1, NHSL3, NINL, NIPA1, NKAP, NKRF, NME6, NPHP3, NPM2, NR2F1, NT5C1B, NTSR1, NUCB1, NUP107, NUP188, NUPR1, OPRK1, OPRPN, OR1C1, OR2W1, OR3A3, OSCP1, P2RY2, P4HB, PAEP, PAFAH1B2, PALM2AKAP2, PATZ1, PAX8, PCGF2, PCNX2, PCSK7, PCYT1A, PDGFA, PDIA6, PDLIM2, PDLIM4, PDZD11, PFDN5, PGAM1, PGRMC1, PHB1, PHC1, PHF10, PHF13, PHF23, PICALM, PITPNM3, PLCD3, PLCH2, PLEK, PLEKHB2, PLPP3, POGZ, PPFIA1, PPM1D, PPM1H, PPP1R26, PPP2R5D, PPP3CC, PPP5C, PPWD1, PRB3, PRELID1, PRKCD, PRR22, PRR3, PRSS36, PSMB9, PTCRA, PTGIS, PTMA, PTX3, PXN, RAB11FIP3, RAB32, RAB3IL1, RAB7B, RAC2, RAD23A, RAG1, RARS1, RASSF5, RASSF8, RBM19, RBP5, RBP7, RCN1, REN, RETREG3, RFX3, RGP1, RGS14, RGS19, RGS5, RHNO1, RHOF, RHOV, RNASEH1, RNF113A, RNF126, RNF175, RNF19B, RNPEPL1, ROCK1, RPL22, RPN2, RPS7, RSPH1, RUNX1T1, RUSC1, S100A11, S100A16, S100A2, S1PR5, SALL2, SCAF1, SCAMP2, SCARF1, SDC2, SDR39U1, SEC14L4, SELPLG, SEMA4B, SEMA4C, SERTAD1, SETMAR, SF3B4, SF3B6, SFRP4, SH2D3C, SH3BP2, SH3GL3, SIGLEC7, SIPA1, SLC11A2, SLC12A4, SLC15A3, SLC16A10, SLC22A17, SLC25A33, SLC2A1, SLC2A10, SLC30A6, SLC35A4, SLC35E3, SLC60A2, SLC7A3, SLCO4C1, SMAD3, SMARCD1, SNED1, SNX20, SOCS2, SORBS1, SOWAHC, SOX30, SPARCL1, SPATA17, SPATA18, SPATA2, SPATA6, SPATA7, SPECC1, SPECC1L, SPPL2B, SPRR1B, SPRY2, SPRY4, SPSB2, SREK1, SRPRA, SRSF12, SRSF7, SSPN, ST3GAL6, ST7, STARD5, STAT6, STK10, STK17A, STMN1, STX18, STXBP2, SUCO, SULT4A1, SUPT7L, SV2A, SYCP2L, SYF2, SYN2, SYT13, SYT17, TAGLN2, TAP1, TBC1D19, TBC1D2, TCEAL4, TCEAL9, TCF20, TCIRG1, TCTN1, TENM4, TFDP2, THAP9, THOC2, THSD7B, TIGD1, TMC6, TMC8, TMCC3, TMED8, TMEM108, TMEM18, TMEM201, TMEM239, TMEM98, TMSB10, TMX4, TNFAIP8, TNRC6C, TOLLIP, TOM1L2, TOR1AIP1, TP53BP1, TPGS1, TPT1, TRAF7, TRERF1, TRIM27, TRIM44, TRIM47, TRPC3, TRPV2, TSPAN14, TSPAN6, TSPO, TTC32, TTC5, TTLL5, TTYH3, TUB, TUFT1, UBLCP1, UBTD1, UCHL3, UCHL5, ULK3, USP30, USP48, USP51, VPS45, WDR1, WDR87, WDSUB1, WNT7B, XAGE2, XPNPEP1, XRCC5, XXYLT1, YEATS2, YIF1A, YPEL2, YWHAE, YWHAH, ZBED5, ZBTB14, ZBTB7A, ZC2HC1B, ZC3H8, ZEB1, ZFP1, ZGRF1, ZKSCAN8, ZMAT1, ZNF133, ZNF24, ZNF275, ZNF280C, ZNF337, ZNF397, ZNF423, ZNF449, ZNF497, ZNF518B, ZNF572, ZNF605, ZNF638, ZNF639, ZNF703, ZNF704, ZNF709, ZNF711, ZNF750, ZNF853, ZSCAN10, ZSCAN16, ZSCAN26, ZYX
Column: 41598_2024_82668_MOESM1_ESM.docx-0-X2

Genes (539): A4GALT, A4GNT, ABHD17A, ACAP3, ACP1, ACTB, ACVR1B, ACVR2A, ADAMTS18, ADAT3, ADGRG3, AFAP1L2, AGBL3, AGBL5, AHNAK2, ALAS1, ALDH5A1, ALKAL2, ALMS1, AMZ2, ANKRD24, ANO1, ANXA10, ANXA2, ANXA3, AP3S1, APEX1, APOL3, APOL6, APOLD1, AQP4, ARHGAP1, ARHGEF40, ARPC3, ARPC5, ARRDC1, ART3, AS3MT, ASTE1, ATOSB, ATP13A1, ATP6V0E2, ATP7B, AVEN, BAMBI, BARD1, BAZ1A, BCR, BEND7, BEX2, BICD2, BMP2K, BOC, BPIFA3, BRPF3, BTBD16, C11orf96, C16orf46, C19orf33, C5AR1, C6orf141, C8orf34, C8orf58, CA1, CAMK2A, CAND1, CAPG, CAPN15, CAPN6, CBR3, CCDC107, CCM2, CCNB1IP1, CCRL2, CD101, CD58, CDH11, CDHR3, CDK5RAP3, CDKN1B, CEACAM3, CECR2, CEP70, CETN2, CFDP1, CHM, CHMP5, CHST10, CHST2, CIMAP3, CKB, CLASP1, CLMN, CLN6, CMC4, CNN2, COA5, COPS4, COTL1, COX10, COX7A2L, CPQ, CRADD, CRAMP1, CRKL, CSK, CSNK1G1, CSTF1, CUX2, CXCL10, CYB5R3, CYLC2, CYP27B1, DCAF4L1, DCP1B, DDOST, DESI1, DFFA, DHRS4, DISP1, DMTN, DNM2, DNMT3A, DPY30, DRC11, DSC3, DSG3, DUSP14, DUSP7, E2F6, ECSIT, EDAR, EDN3, EFTUD2, EHD2, EIF3L, ELN, EMC6, ENPP5, EPB41, EPC2, EPCAM, EPM2AIP1, ERLEC1, ETV1, EXOC3L1, EZR, F3, FAM117A, FAM13B, FAM171A1, FAM181B, FAM229A, FAM234B, FAM53B, FANCB, FAXDC2, FFAR4, FGF22, FGF4, FHIP1A, FICD, FKBP15, FLOT2, FOXH1, FPR3, FRAS1, FRMD4A, FRZB, FSCN1, FSCN3, FST, FXYD5, GAS2, GBP5, GFRA3, GINS2, GINS3, GJB3, GLIPR1, GLRX3, GLRX5, GMIP, GNAS, GPR39, GPR65, GPRC5B, GPRIN1, GYG2, HCN2, HES4, HK1, HLTF, HOMER2, HSD17B1, HSD3B7, IAH1, IBA57, IDH1, IFIT3, IFNK, IFT22, IFT52, IFT54, IFTAP, IGIP, IL18, IL1A, IMPDH1, INPP4B, INSR, IPO13, IRF2BPL, IRF6, ISCA2, ITGA9, ITGBL1, JAG2, JOSD2, JPT1, JUNB, JUP, KANSL1, KANSL1L, KCNK6, KDM5A, KIF17, KIF18B, KIF1C, KIF2A, KIR2DS2, KLHDC1, KLHL23, KLRF1, KRT33B, KYAT1, LAMB3, LAMC2, LAT2, LCN1, LCN10, LCN15, LCP1, LEP, LGR6, LIMK2, LIN37, LPCAT4, LRCH3, LRP4, LRRC25, LY6D, MAGEB18, MAGEE1, MAGEF1, MAML3, MAN2A1, MAP2K1, MAP2K6, MAP7D1, MAS1, MDN1, MEGF11, MEST, MFF, MINK1, MMP17, MRPL10, MRPL14, MTERF4, MTF1, MTHFSD, MTNAP1, MTNR1A, MTUS1, MYEF2, MYH9, MYO1E, MYO9B, NCR1, NDUFAF1, NDUFAF7, NECTIN1, NECTIN4, NEO1, NEXN, NID1, NKAP, NLRC5, NME6, NMRK1, NOA1, NR2F1, NRAS, NSD1, NTSR1, NUDT16, NUMB, NUP107, NUP188, NUPR1, OGDH, OGN, OPRK1, OSTF1, PAEP, PAFAH1B2, PAIP2B, PAK6, PAN3, PASK, PCSK7, PDIA4, PDIA6, PDLIM1, PERP, PFDN5, PFKFB4, PHB1, PHC1, PICALM, PITPNM1, PITPNM2, PKP1, PLA2G7, PLCB4, PLCD3, PLCH2, PLD2, PLEC, POFUT3, POGZ, PPM1H, PPP1R2, PPP5C, PPWD1, PRSS36, PSG9, PSMB10, PSMB9, PTAFR, PTGES2, PTGIS, PTK6, PTPN13, PTPRM, PTRH1, PTX3, PUS3, PXN, R3HDM4, RAB14, RAB9B, RAC2, RAD23A, RAG1, RANGAP1, RASGRF1, RBIS, RBM39, RBM41, RBP7, RCN1, RDX, RFC1, RFX3, RGS14, RGS19, RHOF, RHOG, RIPK1, RMP64, RNASEH1, RNF103, RNF175, RNF43, ROCK2, RPL19, RPL22, RPL3, RPL32, RPL37A, RPL9, RPS6KA4, RTN2, S100A16, S1PR5, SAMHD1, SBNO2, SCFD2, SDAD1, SDC2, SDR39U1, SECTM1, SELPLG, SEMA4B, SEMA4C, SEPHS2, SERPINE2, SERTAD1, SERTAD4, SETD2, SETMAR, SFN, SGCE, SH3BP5, SIGMAR1, SLAMF9, SLC16A1, SLC16A10, SLC22A17, SLC22A8, SLC25A14, SLC25A33, SLC27A3, SLC29A1, SLC2A1, SLC2A10, SLC35A1, SLC7A3, SMAD3, SMARCA1, SNCAIP, SNCG, SNF8, SOCS5, SPATA2, SPATA7, SPC24, SPMIP4, SPPL2A, SPRY2, SPRY4, SPRYD3, SPRYD7, SPSB2, SRSF7, SSH2, SSPN, ST3GAL6, ST8SIA4, STAC, STARD5, STIM1, STK10, STMN1, STXBP2, SUCO, SUSD5, SYN2, SYNGR2, TAF1C, TAF6L, TBC1D22A, TCEAL4, TCF20, TCIRG1, TCTN1, TET1, TEX29, TEX44, THAP9, THOC2, TLN1, TLR9, TMCC3, TMEM201, TMEM229B, TMEM98, TMT1A, TNFRSF10D, TNFRSF19, TNRC6C, TOLLIP, TOM1L2, TOR1AIP1, TPGS1, TPM4, TPST2, TRIM16, TRIM27, TRIM47, TRMT61A, TRMT61B, TRPC3, TSC22D1, TSPAN15, TSPAN2, TTC32, TTC7A, TUB, TUBA1A, TYMP, UBLCP1, UBTD1, UBXN2A, UBXN7, UCHL3, UPF3B, USP13, USP30, USP37, USP51, UTY, VBP1, VDAC1, VSIR, WDCP, WDR19, XAGE2, XRCC5, XYLT1, YIF1A, ZBED5, ZBTB14, ZBTB7A, ZDHHC24, ZFAND4, ZFAT, ZFTA, ZKSCAN4, ZKSCAN8, ZMAT5, ZNF12, ZNF189, ZNF26, ZNF275, ZNF280C, ZNF397, ZNF449, ZNF497, ZNF521, ZNF605, ZNF638, ZNF703, ZNF750, ZNF75A, ZNF785, ZYX
Column: 41598_2024_82668_MOESM1_ESM.docx-0-X3

Genes (24): A4GALT, AKIP1, ART3, C19orf33, CAMK2A, CAPN6, CEP70, CYLC2, DFFA, DMTN, FAM171A1, FAM181B, GINS2, HOMER2, LRRC25, MINK1, NECTIN4, NUMB, PRSS36, PTGES2, SCFD2, SEMA4C, TMEM98, USP13
Column: 41598_2024_82668_MOESM1_ESM.docx-1-Gene_Name

Paper: PMC11770085
